Source: Rummagene, which extracts columns of genes from supplementary tables. Genes are given as human symbols even where the study used another organism, and not in the table's order.

Genes (1081): C2orf81, CDX1, KCNQ5, LRRC37B, CXCL12, H1-0, LOC728392, ABCA10, NAV2, STX1A, TBC1D8, POLR1G, ANGPTL4, SPRYD3, SLC20A2, VEGFC, TM4SF1, GRTP1, FUT4, TATDN3, MAP2K5, SALL2, ACTG1, ZNF546, KLHDC1, SPDL1, RBM24, ZNF449, CDYL2, KRTAP2-3, PITPNM2, ITPRIP, FZD1, AREG, DENND2D, PDE5A, RSRP1, ANKRD9, KLF6, GLI4, CORO7, MYC, PALM2AKAP2, SPHKAP, APCDD1, GFOD1, CDC25A, SH3RF1, VCL, FSBP, UTP25, ZNF862, DDX21, SCART1, MAP6D1, SIRT3, IGFBP2, MYO18A, SLC35E2B, SNAI1, GRAMD1B, PLEK2, LRRC3, ASAP2, ACCS, ZNF467, MT1E, NOTCH3, SLC39A8, FGF7, GPANK1, PTK2B, EPHB1, TRMT1L, SLC35G2, SMTN, CLEC2D, CCL2, WDR27, PRDM15, ADCY4, MAP3K12, PSD4, XYLT1, NECTIN1, BLTP3A, SRFBP1, ADAMTS5, APOLD1, DHRS3, EMP1, C4B, BATF2, FLNC, GTF2IRD2, GPR39, PNMA8A, MALL, MAMLD1, CARMIL2, MAGI1, TNFSF18, MAPK8, GATAD2A, MINDY1, SYN1, PIM1, HMGA2, PTGS2, CCNE1, SAMD12, NOG, PDCD1LG2, SDCCAG8, GKAP1, ZBTB2, ALOX12, SATB1, FOLR3, RHOU, DENND2A, ZNF233, TEX10, ETS1, SLC4A4, SHROOM3, RRS1, LOC102724428, LURAP1L, LRRC59, GPRC5C, DLG3, RASD2, ACTC1, PPIF, ADRA1D, MT1M, CTPS1, ERCC6, AGO2, TSC22D3, TMEM100, CDKL2, CMKLR2, GCSAM, PRSS35, NHLRC3, ERMAP, CARD8, ZSCAN5A, GSDMB, OASL, SPOCD1, GGT5, TSHZ1, NCR3LG1, SLC1A2, PPARGC1A, PLEKHA6, TGM2, AMD1, SEMA4B, MAFF, MACIR, TMEM140, TMEM41B, ADORA1, HSPA8, PLPP3, TSPAN13, MKX, ADGRE2, ADAM33, PLEKHF1, PLEKHG4B, EYA1, VAMP1, LPAR6, FAM180A, FEN1, MARCHF4, MAP3K14, CDC25B, EDN1, CAVIN2, RFTN2, CBLN3, SH2D4A, GLDN, SPATA2L, YRDC, ERRFI1, LRRC27, RGMB, LRRC75B, SLC16A14, POFUT4, PPARG, SERPINE1, WSB1, PTPRB, TENT5C, ADHFE1, CABYR, DNAJA4, BMP2, OSGIN1, GOLGA8N, ACSL4, PAPLN, KIF13B, ZNF439, HEXD, SH2B3, DGKI, SH3YL1, ZNF577, EIF5A2, COQ8A, APOL6, LRIG3, LONRF2, ZNF765, CYP1B1, TLNRD1, MT1G, GLI3, AKAP5, TRIM6, SHC4, ECHDC2, TAFA3, HSPA2, VIT, RASAL2, CDKN2B, ZFYVE28, CMIP, SEMA7A, SIRPA, IFT74, SETDB2, TBX19, ACSS3, STX3, SLC1A7, MST1, WDSUB1, ATP10A, SELENOS, RGS20, WDR1, GPR68, KBTBD8, RFLNB, ZMYND19, KRTAP4-12, FLT1, CLDN4, CXCL2, EPHB3, CPEB4, MT1F, TNS1, FGF1, IFNA1, GRIA1, KIF26B, FILIP1L, PHACTR2, FRA10AC1, SELPLG, PTGES3L, HIPK2, PRIMPOL, DPF3, TFB1M, DOT1L, PTGFR, HOOK2, KANK1, LIN7A, GPR137C, OSR2, CHST11, INSYN2B, FAT3, NIPAL4, PLSCR4, UBASH3B, ZNF367, TRNP1, PTPN14, CCND1, SLC6A17, LRRC20, TCF7L2, CAPS2, ZNF121, PLD1, EREG, ATOH8, NFATC4, ENAH, TSNARE1, SCUBE3, DNAJB9, CDC25C, SERPINB8, WDR4, PCSK7, EOLA2, CHST3, NHSL2, WNT5A, TCP11L2, PCDH7, ZNF608, HSPB8, FAM43A, ALDH1A1, APOD, HIVEP3, SH2D5, PTPRQ, PIK3R3, PFKFB4, TBC1D3, GTPBP4, EXTL1, TDO2, RCOR2, ADAM19, BDKRB1, SLC36A1, GFPT2, EFNB2, CCIN, C21orf58, ATAD3B, LTBP4, VILL, RASGRP3, PGBD3, HSPA6, NCKAP5, STC1, ASAP3, SLC16A6, GABBR2, CCND3, TACSTD2, GEM, RTP4, CBX7, STRIP2, IL21R, KIF26A, MAP2K6, TGFBR3, PDK4, BNC1, MMP11, STAT2, HOXA7, GBP4, ALX4, TAF1D, ISL2, SERTAD2, SPTLC2, EPPK1, MT1X, ARHGAP28, OMA1, UBALD1, LBH, C11orf96, FAM89A, RASSF4, HOXB13, TEF, HSPA1B, PVR, CXCL1, HECW1, IFIT2, DUSP14, GPR3, VASP, P2RX5, TMEM200A, GIMAP2, JPH1, IGFBP3, SRXN1, MXI1, CGAS, ARHGAP6, DLX1, ZFHX4, DIS3L, N4BP3, C2CD2L, ARHGAP31, CAMKK1, UNC13D, SEMA4G, SMIM11, MBD5, RTL10, TSPOAP1, BMPER, MGAT5, TNXB, PIK3IP1, SOX12, SERPINB1, AUTS2, MSX1, RNF128, CYP2R1, UTP3, CEBPD, PJVK, MARCKSL1, SRF, DIRAS3, MAPT, BTG2, PPP1R14C, LRRC8C, UGDH, SEC31B, NIPAL1, MKNK2, GALNT18, CCL8, DLX2, TNFRSF11B, FOS, LRRC37A3, EFR3B, BEGAIN, SLCO4A1, RRP12, TGFB2, MYH3, PGM2, RAP1GAP2, ZNF93, JAKMIP3, NPIPA1, BTBD8, KLHL3, IL27RA, APCDD1L, SAXO6, FGFR3, GBGT1, TUBE1, ZNF850, ADM, DUSP5, PREX2, CCNE2, GPR162, NFATC2, DHX58, ID2, KCNC4, ZNF469, TXNRD1, GOLGA8O, SORCS2, HOXA5, SLC38A12, MARS2, DDIT4, GDF6, NCEH1, IQCJ-SCHIP1, HSD17B14, PHF21A, PRR9, IFIT1, TXNIP, THNSL1, FIBIN, PPAN, GRAMD2B, LSM11, SLC10A3, TAGLN3, SIPA1L2, KDM7A, HOXA13, PHLDA2, AMZ1, AKR1C2, PCMTD2, RUNX2, CD274, IPMK, TAF13, ITPRID2, CEMIP2, SIX5, EXOSC6, LRRC15, TCF7, TNS2, C2CD2, MINAR1, EPHA4, NFIA, RAB3B, EHD1, RCE1, ALPK3, OPRL1, CLHC1, CCDC125, PUS10, KANK4, CLIP2, HBEGF, CDC6, ZNF559-ZNF177, BMAL2, ZNF468, TUFT1, MYLIP, TMEM187, APBA1, CTAGE8, GJC1, DNAJB4, CORO1C, SEC14L2, PIK3C2B, LRRC8A, DCHS2, TLCD3A, OCLN, FAM117A, NSUN2, XAF1, HS3ST3A1, EFCAB13, GDPD1, TYRO3, MTHFR, SOCS1, RGL3, TRIM66, ABHD8, DLL4, PLXNA2, INHBE, ATOSB, IFIH1, RIPOR3, PABPC5, XIRP1, AKR1C3, JARID2, ZBTB25, TNFSF15, PAQR4, SYNJ2, MRAS, RENBP, STON2, CREBRF, HS3ST2, SSBP2, ZRANB3, FAM43B, FICD, PLCE1, NPR3, SLC7A6, LDB2, CSRNP1, CYP26B1, ENTPD7, CNIH3, AGTR1, PODXL, SERPINB2, MED20, TPM1, PPL, DUSP6, TMT1A, HOXA9, HSD17B2, SH3BP5L, SMAD7, RNF152, RBM12, ADRA2C, NR1D1, DDAH1, SPP1, FMO2, MTSS1, GABRE, CCDC102B, ACACB, ID4, ITGA6, ANKRA2, MICAL2, CNNM1, SHOX2, LRP8, NPAS1, TOX, AFAP1, TRANK1, ALPK1, MYBPH, GTF2IRD2B, RGL1, CBFB, TMEM158, SLC40A1, FOSB, MYO10, MAF, PCMTD1, HS3ST3B1, CHI3L1, SAMD11, CIART, BCL3, SEPTIN5, CCDC146, C20orf96, CAPN3, DNAJB1, GALM, ENPP1, CFI, FZD8, SOX8, TMEM132E, TRPC6, SCNN1D, IQCN, GREM2, FGF5, MEF2C, SLC20A1, TMEM86A, PLAUR, FN3K, MT2A, DPH5, NRIP3, FMO4, CCNG2, FAXDC2, ADM2, TTC32, PARP9, FERMT2, HAS2, AKNA, SOD2, AKAP12, RBM43, TNFAIP2, FURIN, C15orf61, CNN1, CSF2, DES, DTX3L, NMNAT2, SGTB, ARRDC3, GOLGA6L4, MT1H, COLQ, DZIP3, FZD2, IDI2, MYZAP, CRIP2, CITED4, ARMC9, TNFRSF10A, FCRLB, HMOX1, HSPA1A, AQP3, SPRY4, GREM1, POP1, ABL2, SIPA1L3, ST6GAL2, RIN2, KCNE3, KCNK9, EGR3, SLX4IP, PPP1R3C, INHBA, IFNE, HNRNPAB, C1orf226, C14orf93, CHST2, PELI2, HLX, KCNJ2, AMOT, PTGIS, PTGER3, SLC19A2, BRI3BP, PHLPP2, PSD3, TMEM170B, LOC728743, SECTM1, TIMP3, CHSY3, PYROXD2, HNMT, FAM20A, NIM1K, ID1, SDF2L1, SRSF11, KATNAL2, AXIN2, PTGDS, DNAI4, CFAP44, SPRY1, CCN2, CSPG4, ZNF530, ZNF33B, DOCK10, CH25H, PGF, CCDC86, PRRT1, ATP8B3, PEX11A, KLF4, ADAMTS15, BIRC3, SMAD9, GAL, TXLNB, SACK1G, FERMT1, C3orf52, KIF21B, KIAA0040, GRWD1, APOL3, ZC3H6, ZNF672, B3GNT2, GPR183, STX11, NCOA7, MMP12, CNTF, TBC1D3L, IL1RN, ID3, WNT5B, ESM1, SOBP, RFX3, DDIT4L, RUNX1T1, HOMER1, EBF1, FMN1, MORN4, TBX4, URB2, ZC2HC1C, EHD4, METTL25B, PNPLA7, GLIS1, RECQL5, LYAR, KIF5A, SHROOM2, MAN1C1, FABP3, EFHD1, MYO1E, VWA5A, GOLGA8A, CEP126, CAND2, PPFIA4, KIF27, HSPH1, KCNJ15, NMI, IRF1, TBX2, SPHK1, TPST2, TRIB1, NPIPA8, ADAMTS10, WNT7B, SMUG1, HABP4, SLC35E4, DHX37, DSP, TMEM201, TLCD4-RWDD3, PKD1L2, CCHCR1, UCK2, RAB40B, ST3GAL1, MFSD2A, SH3RF3, ULBP1, SLC30A1, ITGB8, NAV3, FASN, CDH2, LRRC4, THBD, METAP1D, IL1RAP, KRTAP1-5, SKIDA1, PTX3, EFCAB7, IFIT3, ADRB2, DENND2C, GAS1, PTPRE, NR1D2, NEIL1, WTIP, KRT34, SLC46A3, KREMEN2, LRP12, PCDH1, NOCT, FSTL3, TRPC4, CORO2B, PLEKHH2, GOLGA8R, METRNL, ELF3, AVIL, TJP2, ARHGAP20, AFF3, TIPE3, ACBD4, PCF11, CRB2, GDNF, LFNG, TMEM8B, RRP1, DUSP2, PCDH10, GALNT16, HES1, TRIB3, CPZ, ATG4C, TNFRSF12A, PRP4K, AGER, ZNF334, MOV10L1, N4BP2L1, BMF, RORA, DIRAS1, ACTMAP, CRY1, ADAMTS1, NAIP, P2RX7, ZBTB12, CBR4, SLC5A10, SLC7A8, MT1A, C3orf18, MARCHF3, BAK1, KIAA1549L, G0S2, ORAI3, TBL1XR1, IL24, H2AC25, CCN4, C11orf24, RAD52, IMPA2, C5, RGS4, HES4, ANKH, PROB1, NPIPA2, HINT3, F3, ATP13A3, CARF, ANKRD33B, GAN, PARP16, RAB39B, NET1, CDCP1, KCNK6, TNFRSF14, FNIP2, SPMIP4, TGFA, NIP7, FOXP1, KIZ, SELENOP, FRMD8, LRRK2, FAM50B, ARHGAP22, ICOSLG, BCL2L11, E2F7, GDF5, ZNF630, MAB21L1, RPS6KA6, GYG2, BMP4, TNFAIP6, CSDC2, ISCA2, HR, APOE, ATG101, RELT, MYADM, ICE2, SUCO, KLHL25, RASL11A, PPFIBP2, BEND3, DISC1, ENC1, GRIN2A, FRMD3, PWWP3B, PRRT2, FOXQ1, UAP1, DMGDH, PAN2, DCSTAMP, FPGT, FMO1, ULBP2, PNRC1, ZFP36L2, SETBP1, ATP10D, FKBP14, TUBB3, DAPK3, PLCXD3, STAC, ANKEF1, ITGA2, IL11, SLC5A3, ORC1, SERTAD1, ABCA1, AMT, GLIPR1, CCDC191, TAGLN, PLEKHG1, GATA6, CEP57, KIT, ABHD5, CDKN1C, TMEM26, IFI16, PARP10, GPCPD1, GOLGA6L9, ABCA5, STK38L, MYO9B, SPRY2, NCS1, INHBB, SIM1, C10orf105, SP9, CXCL8, PXK, STBD1, RASSF2, USP36, CSRNP3, NR1H3, COLEC12, EFNA1, NOP16, FOXD1, DBP, PDLIM5, SLC9B2, GLI1, SOWAHC, SPTBN5, EML5, NIPSNAP3B, KRTAP2-1, ENO3, USP12, GOLGA8B, CCDC138, PNP, MAP2K3, KYAT3, WNT2, KIAA1217, FOXL1, PMEPA1, SMAP2, RAB3D, ANKRD1, SACS, LIF, FOSL1, PCDHGA7, HSPB7, HMGB2, SSTR1, ZMAT1, SLC25A27, PIGA, DTNB, SPIRE2, RMI2, SLC35F2, TYSND1, NRG1, PTRH2, INMT, GNB1L
Column: 41598_2025_12477_MOESM4_ESM.xlsx-DEGs_in_AgNP-4h_group-Official_gene_symbol

Genes (946): MT2A, EFR3B, BRF2, SESN1, GADD45A, ATAD3B, AKR1C3, EFEMP1, FBXO44, PEX11A, SCUBE3, DLG3, PRPS1, OLFM4, OLFML1, RAD51, STAT2, C3orf52, POLG2, ITIH5, ARHGAP26, CAPS2, ADAM33, NOCT, DZIP3, MXD1, EPOP, PER3, CSF2, KIAA1549L, ENO3, PCSK7, FGF5, APOL3, GDF5, CDC25A, COL15A1, TACR1, TRIB1, CPEB4, DENND2C, PGGHG, SORCS2, SAMD11, CDT1, IL21R, KRABD2, EYA1, DIRAS3, ACBD4, TNFRSF10A, PRRT2, H1-0, KCNJ2, MYO18A, EXTL1, MAP3K12, ABCA9, RBM24, LRP8, PHLDA2, SIPA1L3, C1RL, GMPR, LDLR, CRIP2, PKD1L2, DUSP6, GPR4, TRIM66, GZF1, FAM167B, PLPP3, HOXA9, EVL, GOLGA8R, GPAT3, ARMC9, ITPRIP, AGO2, TMEM26, FOXL1, PNMA8A, TNFAIP2, C2orf68, PNPLA7, ADAM19, MAMDC2, SLC7A5, SPATA7, DHX58, MT1A, STARD5, ZFAND2A, PPARGC1A, CMBL, AMZ1, ORAI3, GPR183, IL1RN, CXCL12, GLIS1, TRNP1, ITGA6, PTGDS, P2RX7, AMT, EFHD1, TYMP, KREMEN2, FMN1, DDIT4L, ROBO2, SLC1A7, TRIL, RNF207, SSTR1, TENT5C, DCHS2, WNT5A, PTGS2, FAM184A, CYP1B1, TBX4, NMNAT2, CARF, PID1, SLC16A6, ECM2, NKD1, DBP, SLC30A2, RENBP, CSDC2, ATP10D, PPP1R15A, KANK1, MAP2K3, NPIPA8, RAP1GAP2, ATF3, SLC38A12, CFI, TMEM8B, FAM43A, TTLL3, IL1B, GASK1B, ZNF439, ANKRD29, INHBE, TYSND1, TMEM201, CDC6, RELT, ZNF404, IL6, ZNF33B, SLC4A4, MACIR, ABCB4, SEMA3A, TXNRD1, MUC1, SLC25A27, SIRT3, AQP3, KDM7A, ZNF467, SUSD5, EPHX2, TMEM132B, DOLPP1, GOLGA8O, STIMATE-MUSTN1, SLC35F2, CDYL2, PRRT1, FCGR2B, FMO4, SLC20A1, STC1, PTX3, TDO2, SELPLG, FMOD, SLC6A17, LIN7A, PRP4K, PAQR4, SCN2A, FERMT1, OSR2, MKX, IRF7, FAM20A, OAS1, MAMDC4, DLL4, DTL, SERPINE1, FN3K, FAT3, TRPC4, IL2RB, IL27RA, MT1E, RNF128, SGTB, ST3GAL1, GRIN2A, APOBEC3G, PLEKHA6, FOXD1, KLHL15, TNXB, ECHDC2, HSPH1, SLC46A3, SEC14L2, MROH6, ZFP36L2, RIPK3, ITGA2, ENTPD7, PPL, PGM2, NMI, SLC7A8, APOL6, CNIH3, HSPA1B, GPR3, OMA1, GOLGA8N, CLUL1, PWWP3B, MT1B, CIART, MAPT, MMP11, MDH1B, LGI2, SMAD9, POP1, FMN2, HS3ST2, ABCA6, NAIP, SEMA4G, GLIPR1, ANGPTL2, WNT2, PEX2, STX1A, MYORG, CCND1, RGS16, LPAR3, GKAP1, C5orf34, ACTC1, PLGLB1, SDF2L1, CSRP1, GCLM, HAS2, PLD1, CHORDC1, POLR3G, KLHL21, CORO6, FOXP1, PHACTR2, CSPG4, FOSL1, NR1H3, ICOSLG, SNAI1, SH2D5, OCLN, DOT1L, ARHGAP22, STAC, SLC9B2, UGDH, NCKAP5, SEPTIN5, GPRC5C, TTLL1, PSD4, BHLHE40, PRADC1, COLEC12, GOLGA8A, LRRC4, LRRC8C, ANGPTL4, AKAP12, ANK2, LTBP4, CROCC, PARP14, FIBIN, PDPN, NTN4, FAM107B, CCN4, CPNE5, SLC35E2B, TAGLN, KCNT2, ACCS, MSX1, APOD, GALNT18, HES1, PACSIN3, PABPC1L, STON2, SETDB2, PTGES, GNAO1, PDLIM5, CCL26, ZNF670, SFRP2, HSPA1L, RRP12, LOXL4, BAG3, MAFG, ZNF473, TAFA3, DUSP2, GNL1, LYRM9, PTGER2, E2F7, MT1X, ALDH1A1, SLC19A2, S1PR3, VEGFC, HOXD9, ENAH, HSPA1A, GBP4, HBA2, SECTM1, MTSS1, KCNQ5, RNF103-CHMP3, PLEK2, DEDD2, ANKRD1, TPM1, EFNB3, EPHA4, TUBB3, SEC31B, SLC5A10, NPIPA2, ADGRE2, PKIA, BMAL1, TET3, FCRLA, DPT, MGARP, IFIT3, PSMB9, HSP90AA1, PROB1, SERTAD2, MXRA5, HNMT, MARCKS, IFT74, UBE2L6, RGS4, HMGA1, IFIH1, FZD2, RCAN1, ALDH1A3, SYN1, NRIP3, GOLGA8B, FZD8, USP18, ZNF367, MX2, TRAF5, TRIM46, TEF, MYO10, IL24, CAPS, KIRREL3, DNAJC6, DUSP1, CEP70, WNT5B, ACOT11, VWA5A, LYSMD4, MEST, ELF3, RAB3B, TLR3, COL17A1, EML5, ADHFE1, LRRC75B, TM4SF1, CCDC39, TGFA, PDE1A, PYROXD2, SPP1, PNP, TLCD4-RWDD3, MICAL2, SPACA9, ZNF284, CCDC152, POMK, ABCA1, ORC6, SPIN3, FAM180A, SRRM4, ZNF804A, PCBP3, SLC37A2, POFUT3, OASL, CCIN, CSF3, ZFYVE28, GPR162, MX1, IFIT1, KIF5A, NAV2, C6orf47, ETV7, OSBPL7, TXLNB, FABP3, MEOX2, ACP3, KLHL25, PLXNC1, FASN, PRR9, THYN1, C5orf63, KRTAP2-3, INHBA, KLC4, IGFBP2, ADAMTS15, CLDN3, TNFRSF14, RGS20, PCMTD1, KBTBD8, STRIP2, LRRC3, CCNE2, CASTOR1, GPRC5B, CFAP300, RASD2, SPHKAP, AFF3, AMOT, ERRFI1, INMT, NR4A1, BRI3BP, BMAL2, ARHGAP20, SERPINB2, DHRS3, TIMP4, ZNF559-ZNF177, CSAD, C11orf96, B4GALNT1, BIRC3, GTF2IRD2, HOMER1, CACNA1G, SCART1, SPACA6, FLNC, AKR1C1, EREG, PTGIS, RTP4, DTNB, CCL8, IL11, AGTR1, MAPK8IP2, BATF2, MCM2, TNFSF15, CCL11, MAP6D1, GIMAP2, RUNX1T1, TAGLN3, PARP9, ID4, BMF, EFNB2, RSRP1, GPC4, KANK4, SYTL2, FSBP, SLC28A3, CCL7, GAS1, C3orf70, GCSAM, APCDD1L, F3, INSYN2B, KLF5, TMEM119, NLRP10, EPSTI1, KCNE4, SKIDA1, HSPA6, PCMTD2, TCP11L2, VIT, PTPRB, C20orf96, RGL4, LRRC8A, TOX, CLIC2, NR1D2, SELENOP, SHROOM3, PDE7B, FGFR3, MT1G, HBEGF, ZNF486, NIPAL1, PRLR, MGP, RSAD2, DENND2A, TRO, ENC1, VWCE, PPP1R3C, PLXNA2, MT1H, TIPE3, CCDC28B, TAF13, MSTO1, SIX5, CH25H, LRRC59, NPTX2, TIE1, TCIM, RGS17, CGAS, LIF, SIM1, NCALD, NTSR1, GINS3, RIMBP3B, AGBL2, NR4A2, COMP, SIK1, HOXB13, SPRY4, HSPA8, MAP2K6, TNFRSF12A, FMO1, CREB5, TNIP3, KLHDC1, HIP1, ABL2, FCRLB, TGM2, LOC102724428, HSPB7, MALL, SH3BP5L, GBP2, SOCS1, TRIM55, A2M, THBD, SHC4, ZNF608, CFAP69, EXOSC6, BCL3, CCL2, FBXO2, ADAMTS4, RASD1, DLX1, PJVK, JAG1, CTPS1, UBASH3B, BNC1, ZNF546, SHOX2, PLAUR, NPHP1, INHBB, ACKR4, PAPLN, MCM10, MT1F, IFI44, ZNF233, HSPB8, L3MBTL1, LPAR6, CYP7B1, DSP, ARC, AVIL, LOC728743, NR1D1, MLLT11, GJA1, GPRASP2, DES, BRINP1, EGFL8, ASAP3, LRIG3, DNAJA4, NEURL2, ADAM23, BTG2, CCDC106, IGFBP3, FMO2, FKBP4, ATP8B3, SYNPO2L, ACYP1, KLF4, MYADM, DGKI, GPRIN1, ABCA7, WSB1, NOTCH3, PIGA, ADAMTS10, ADCY4, MAN1C1, TPTEP2-CSNK1E, APBA1, NOG, CCDC146, LAT, RNF150, PVR, PLSCR1, NAV3, HOXA10, CDCP1, GREM2, HEXIM2, RIPOR3, MYLIP, ESM1, MAPK8, JARID2, KCNC4, DCSTAMP, AREG, RCOR2, ARHGAP31, GABRE, PDGFD, XIRP1, HIPK2, EPHB1, NISCH, SRSF11, ROBO4, AK5, RIGI, ENTREP1, NPIPA1, FLT1, SHF, SLC38A4, ZNF469, SERGEF, TIMP3, GUCY1A2, AHNAK2, ADAMTS5, TMEM200A, MAP2K5, SPRYD3, PLEKHG4B, FRMD3, MAF, SCNN1D, KCNE3, CD274, OAS2, NPAS1, DNALI1, LCAT, PRSS35, GOLGA6L4, SH2B3, KNOP1, CBLN3, ARHGAP28, B3GNT2, IFIT2, CSRNP1, SLC9A9, CDC25B, DDX60, TFPI2, NIPSNAP3B, SMTN, PCDH10, ZBTB12, HEY1, COL14A1, POFUT4, P2RX5, SPHK1, DNAJB1, HSPE1-MOB4, ITPRIPL1, SPDL1, SERPINB1, ALOXE3, CCDC102B, ADRA1D, APCDD1, MGAT5, MICALL2, HSPD1, TSPOAP1, NETO2, MAFF, SIRPB1, NREP, PLEKHH2, SRXN1, NOXA1, TMED7-TICAM2, CEP126, SPOCD1, GPANK1, CADM1, APOL1, FEN1, PDK4, IGDCC4, PODXL, GRIA1, MRAS, MTUS1, TLNRD1, IFI44L, ZBED5, RASSF4, WDSUB1, SEMA7A, GADD45G, DLX2, PTGER3, C4A, CYP26B1, TSPAN13, GOLGA8J, PCDH7, DDX39B, RASL11A, BEND3, SNCA, MFSD2A, TNFSF10, TNFSF9, PFKFB3, SLC1A3, C10orf105, XAF1, ASPN, HECW2, GDNF, SEMA4B, COL13A1, TMT1A, GK, CLDN11, SMIM11, EGR3, SLC39A8, NFATC4, WDR27, CPZ, HEXD, C12orf76, PLEKHG1, SMAD7, CXCL3, GAL, HOXA10-HOXA9, PPP1R14C, MEF2C, HOXA11, TMEM156, ATOSB, CFD, ABCA5, SAT1, ZNF765, ENPP1, FGD4, LETMD1, MMS22L, PARP10, SOWAHC, N4BP3, SH3RF1, SLC30A1, PTHLH, HMOX1, PPFIA4, ADAMTS13, KIT, DUSP5, ULBP2, TXNIP, MINDY1, SPRY2, TMEM158, GREM1, ANKEF1, MAB21L1, PDE4D, PCDH1, UAP1, RIPOR2, MOV10L1, TCF7, NPR3, YRDC, SULT1A4, CHSY3, CMKLR2, GPR137C, CDKN1C, TMEM132E, CHI3L1, OSGIN1, RNF175, POPDC3, CARMIL2, RGS11, NEDD4L, ATOH8, EPHB3, MT1M, SLC6A6, GCK, TRIM36, SLC10A6, TNFAIP6, SOD2, IL15RA, TYRO3, P2RX6, SLC12A7, DUSP8, KIF26A, KCNK1, HTR7, KLF6, ID1, ORC1, ID3, XYLT1, ATP13A3, GABBR2, DHCR24, FOLR3, TMEM178A, PTPRQ, KCNJ15, PMAIP1, MAGI1, BEGAIN, PPIF, FGF1, C2CD2L, SACK1G, NHLRC3, FURIN, TJP2, SLCO4A1, HIVEP3, HERC5, HS3ST3A1, CORO2B, COL21A1, NRG1, CXCL8, KIF26B, CCND3, SOX8, DNAJB4, SLC7A11, PIK3C2B, APOE, GRAMD1B, DNAI4, FAXDC2, SLC40A1
Column: 41598_2025_12477_MOESM5_ESM.xlsx-DEGs_in_AgNP-8h_group-Official_gene_symbol

Paper: PMC12290054 (part 1 of 3)
